Paper: PMC7098151
Gene lists read by software from the paper's tables and supplementary files (Rummagene). Names were converted to human gene symbols, whatever the organism studied; row order is not kept.

Column: 12944_2020_Article_1222.nxml--Gene
Caption: (Degree = 71), ITGB2 (Degree = 58), ITGAM (Degree = 57), VCAM1 (Degree = 5**3**)  Function summary of the 15 hub genesTNFPTPRCITGB2ITGAMVCAM1CXCR4TYROBPTLR4LCP2C5AR1CD86MMP9PTPN6C3CXCL10
Genes (9): LCP2, VCAM1, TYROBP, CTSS, PTPN6, TNF, SPI1, GAPDH, ITGB2

Column: 12944_2020_Article_1222.nxml--Symbol
Caption: (Degree = 71), ITGB2 (Degree = 58), ITGAM (Degree = 57), VCAM1 (Degree = 5**3**)  Function summary of the 15 hub genesTNFPTPRCITGB2ITGAMVCAM1CXCR4TYROBPTLR4LCP2C5AR1CD86MMP9PTPN6C3CXCL10
Genes (15): CD86, ITGB2, PTPN6, LCP2, TYROBP, C3, PTPRC, TLR4, CXCL10, ITGAM, MMP9, CXCR4, VCAM1, TNF, C5AR1
